Paper: PMC4932562
Gene lists read by software from the paper's tables and supplementary files (Rummagene). Names were converted to human gene symbols, whatever the organism studied; row order is not kept.

Column: ajas-29-8-1095.nxml--mRNA
Caption: quantification of the PCR products. For amplification, 0.1 μM of each primer listed in **Table 1**  Primer sequences, product sizes, and accession numbers used for gene expression analysisACTBBAK1Bcl-xLCASP3TP53GLUT1mTORCPT1B
Genes (6): ACTB, BAK1, CASP3, CPT1B, SLC2A1, TP53
